Paper: PMC4284037 (part 2 of 3)
Source: Rummagene, which extracts columns of genes from supplementary tables. Genes are given as human symbols even where the study used another organism, and not in the table's order.

Column: eji0044-1866-SD1.xlsx-vs_6h_at_RT-Gene_Symbol
Caption: Supplementary
Genes (2408): AAMP, AARS1, AASDH, AASDHPPT, ABCD2, ABCD3, ABCE1, ABCF2, ABCG1, ABHD10, ABHD13, ABHD2, ABHD5, ABRACL, ACADM, ACBD6, ACKR3, ACO1, ACOT13, ACOT4, ACOX1, ACOX3, ACSL3, ACSL6, ACTL6A, ACTR1A, ACTR2, ACTR3, ACVR1C, ADAM10, ADAM19, ADNP, ADNP2, ADORA2A, ADPRM, AFF4, AFG3L2, AFTPH, AGFG1, AGGF1, AGL, AGO2, AGPAT3, AGPAT5, AGPS, AHCYL1, AHI1, AHNAK, AHSA1, AIDA, AIFM1, AIM2, AIMP1, AIRIM, AK2, AK5, AKAP13, AKAP8, AKAP8L, AKAP9, AKIRIN1, AKIRIN2, AKT2, AKT3, ALAS1, ALDH5A1, ALDH9A1, ALG10, ALG10B, ALG6, ALKBH8, AMACR, AMD1, AMMECR1L, AMPD2, AMT, ANAPC1, ANAPC7, ANK3, ANKDD1A, ANKEF1, ANKRD10, ANKRD11, ANKRD13C, ANKRD44, ANKRD46, ANXA1, AP1AR, AP1S2, AP2B1, AP3M1, AP3M2, AP4S1, AP5M1, APAF1, APBB1IP, API5, APIP, APLF, APOL6, APPBP2, APPL1, APTX, AQR, ARAP2, ARF1, ARF4, ARF6, ARFIP1, ARHGAP18, ARHGAP4, ARHGEF2, ARID2, ARID5A, ARID5B, ARIH1, ARIH2, ARK2N, ARL1, ARL13B, ARL5A, ARL5B, ARMC1, ARMC10, ARMC8, ARMCX2, ARMCX3, ARMCX4, ARMH3, ARNT, ARPC3, ARPC5, ARPC5L, ARRDC2, ARRDC3, ARRDC4, ARSK, ARV1, ASCC3, ASF1A, ASPM, ASXL1, ASXL2, ATAD1, ATAD2B, ATF1, ATF2, ATF4, ATF7IP2, ATG101, ATG14, ATG16L1, ATG2B, ATP10D, ATP11C, ATP2C1, ATP5F1C, ATP6V1A, ATP6V1C1, ATP6V1D, ATP9B, ATRN, ATRX, ATXN1, ATXN1L, ATXN2L, AVPI1, AZI2, B2M, B3GALT2, B4GALT1, BACH1, BACH2, BAG3, BAG4, BANF1, BATF, BAZ1B, BAZ2B, BBS10, BBS12, BBS7, BCAT1, BCDIN3D, BCKDHB, BCL10, BCL2L13, BCL3, BCL6, BCLAF1, BCOR, BET1, BEX2, BEX4, BFAR, BHLHE40, BICD2, BID, BKGD, BLZF1, BNIP2, BOD1, BORCS5, BORCS6, BPNT1, BPNT2, BPTF, BRCC3, BRD7, BRD8, BROX, BRWD1, BTBD7, BTG1, BTG2, BTG3, BTLA, BTN3A2, BUB1, BUD13, C11orf68, C11orf71, C14orf119, C18orf54, C19orf12, C1GALT1C1, C1orf52, C21orf91, C2orf42, C3AR1, C3orf38, C5orf22, C5orf24, C6orf62, C7orf25, C8orf33, C9orf40, C9orf72, CA5B, CAAP1, CALHM2, CAMK2D, CAND1, CANT1, CAPRIN1, CAPZA2, CARD6, CARD8, CARNMT1, CASP1, CASP10, CASP2, CASP4, CASP8AP2, CASS4, CBR1, CBR4, CBX1, CBX4, CBX5, CCDC117, CCDC126, CCDC142, CCDC15, CCDC18, CCDC32, CCDC34, CCDC47, CCDC50, CCDC59, CCDC66, CCDC90B, CCDC91, CCDC97, CCL28, CCNB1, CCNB2, CCND2, CCNE1, CCNE2, CCNL1, CCPG1, CCR10, CCR2, CCR5, CCR6, CCSAP, CCT2, CCT4, CCT5, CCT6A, CD164, CD200R1, CD226, CD27, CD40LG, CD44, CD46, CD53, CD58, CD59, CD6, CD69, CD83, CD8A, CDADC1, CDC14A, CDC37L1, CDC42, CDC42EP3, CDC42SE1, CDC42SE2, CDC50B, CDC5L, CDK11A, CDK12, CDK13, CDK2AP2, CDK4, CDR2, CDS2, CEACAM21, CENATAC, CENPF, CENPN, CENPQ, CEP128, CEP162, CEP170, CEP19, CEP250, CEP55, CEP57, CEP68, CEP76, CEP95, CEPT1, CETN3, CFL2, CFLAR, CGGBP1, CGRRF1, CHAC2, CHCHD1, CHCHD4, CHCHD7, CHD1, CHD1L, CHD2, CHD6, CHD7, CHERP, CHML, CHPT1, CHST11, CHTOP, CHURC1, CIAPIN1, CIPC, CIRBP, CISD1, CISH, CKAP2, CKAP4, CKAP5, CKS1B, CKS2, CLASRP, CLCC1, CLCN3, CLDN12, CLEC2B, CLEC2D, CLIC5, CLK4, CLN5, CLP1, CLPX, CLTA, CLTC, CNIH4, CNNM2, CNNM4, CNOT1, CNOT6, CNOT7, CNST, COA3, COA4, COA6, COG5, COG6, COMMD10, COMMD5, COP1, COPA, COPB2, COPS2, COPS7B, COPS8, COPZ1, COQ10B, COQ3, COQ5, COX15, COX17, COX4I1, CPD, CPOX, CPSF2, CREB1, CREBL2, CREBRF, CREM, CRIPT, CRK, CRKL, CRLS1, CRNKL1, CRYZ, CSAD, CSE1L, CSNK1A1, CSNK1E, CSRNP1, CTBS, CTDSP2, CTDSPL2, CTH, CTLA4, CTNNB1, CTPS1, CTR9, CTSC, CTSK, CTTNBP2NL, CUL1, CUL2, CUL3, CUL4A, CUL4B, CUZD1, CWF19L2, CX3CR1, CXCR3, CXCR4, CXCR6, CYB5B, CYCS, CYLD, CYP4V2, DAPP1, DAXX, DBF4, DBR1, DBT, DCAF1, DCAF10, DCAF12, DCAF13, DCAF16, DCAF7, DCAF8, DCBLD1, DCLRE1C, DCP1B, DCP2, DCPH1, DCTN6, DCUN1D1, DDIT3, DDIT4, DDX18, DDX31, DDX3Y, DDX47, DDX50, DDX52, DEGS1, DELE1, DEMA1, DENND1B, DENND2D, DENND4A, DENND4C, DENND6A, DEPDC1B, DEXI, DGKE, DHFR, DHFR2, DHRS3, DHX36, DHX57, DICER1, DIDO1, DIMT1, DIPK2A, DISP1, DLAT, DLG1, DLGAP5, DNAAF10, DNAAF2, DNAAF5, DNAH1, DNAJB1, DNAJB4, DNAJB6, DNAJB9, DNAJC1, DNAJC16, DNAJC21, DNAJC24, DNAJC7, DNPEP, DNTTIP1, DOCK10, DOCK8, DOK2, DPH3, DPP7, DPY19L1, DPY19L4, DPY30, DPYD, DR1, DSTYK, DTD2, DTL, DTWD1, DUSP1, DUSP10, DUSP12, DUSP2, DUSP4, DUSP5, DUSP8, DYNC1I2, DYNLL1, DYNLL2, DYNLT1, DYNLT2, E2F2, E2F8, EAF2, EAPP, ECHDC1, ECHDC2, ECI2, ECT2, EDEM3, EDRF1, EED, EFCAB14, EGLN2, EHD1, EIF1, EIF1AY, EIF1B, EIF2B2, EIF2S1, EIF3A, EIF3B, EIF3J, EIF3M, EIF4A1, EIF4A3, EIF4E3, EIF4ENIF1, EIF4G3, EIF5, EIF5A2, EIF5B, ELAC1, ELAVL1, ELF2, ELF4, ELK4, ELL2, ELOVL1, ELOVL6, ELP2, ELP3, EMC2, EME2, EMG1, EML4, EMSY, ENC1, ENPP5, ENSA, EOMES, EPB41L4A, EPC1, EPG5, EPHA4, EPS15L1, EPSTI1, ERCC1, ERCC6L2, ERGIC1, ERGIC2, ERI1, ERI2, ERICH1, ERLIN1, ERMN, ERMP1, ERO1B, ERP27, ERP44, ERRFI1, ESRP2, ESS2, ETNK1, ETV6, EXOC2, EXOC3, EXOC4, EXOC5, EXOC8, EXOSC2, EXOSC3, EYA3, EZR, F2R, F2RL1, FAABTP, FAHD1, FAM110A, FAM114A2, FAM117B, FAM13A, FAM199X, FAM241A, FAM24B, FAM3C, FAM43A, FAM50B, FANCF, FANCI, FAR2, FARSA, FASLG, FASTKD1, FASTKD2, FASTKD5, FBLN5, FBRS, FBXL20, FBXL4, FBXL5, FBXO22, FBXO28, FBXO3, FBXO30, FBXO32, FBXO33, FBXO45, FBXO5, FBXO7, FBXO8, FCF1, FCHSD2, FDFT1, FEM1B, FERRY3, FEZ2, FGFR1OP2, FHIP2A, FIGNL1, FKBP11, FLI1, FLVCR1, FNBP1, FOCAD, FOS, FOSB, FOSL2, FOXN3, FOXP1, FPGT, FUBP1, FUCA1, FUNDC1, FUS, FXYD5, FYB1, FYCO1, FYN, FYRD1, FZD6, G3BP1, G3BP2, GABARAPL1, GABBR1, GADD45A, GADD45B, GALNT7, GAPVD1, GART, GAS7, GATAD2B, GATD3, GBP1, GBP3, GBP4, GBP5, GCLM, GCNT1, GCSAM, GDI2, GDPD1, GEMIN5, GEMIN6, GET1, GFM1, GGNBP2, GGPS1, GID4, GIMAP1, GIMAP2, GIMAP4, GIMAP5, GIMAP6, GIMAP7, GIMAP8, GIN1, GINS2, GINS3, GLB1, GLCE, GLE1, GLIPR1, GLRX, GLRX2, GLS, GMCL1, GNAI3, GNAS, GOLGA4, GOLGA8A, GOLPH3L, GON7, GORAB, GORASP2, GOSR1, GOSR2, GPALPP1, GPANK1, GPATCH11, GPATCH2, GPATCH2L, GPBP1, GPBP1L1, GPKOW, GPN3, GPR132, GPR171, GPR174, GPR18, GPR19, GPR68, GPRASP1, GPSM2, GRK2, GRPEL1, GRSF1, GSKIP, GSPT1, GSR, GSTO1, GTF2A1, GTF2A2, GTF2B, GTF2E1, GTF2H1, GTF2H2, GTF2H5, GTF3C3, GTPBP10, GTPBP8, GZF1, H1-10, H2AX, H3-3B, HACD1, HACD3, HAPSTR1, HAS3, HAT1, HAUS3, HAX1, HBP1, HCCS, HDAC2, HDHD2, HEATR1, HECTD1, HELB, HERC3, HERC4, HERPUD1, HEXIM1, HIBCH, HIF1A, HIKESHI, HINT1, HINT3, HIVEP1, HKDC1, HLTF, HMGB1, HMGB2, HMGCR, HMMR, HNRNPA0, HNRNPA1, HNRNPC, HNRNPD, HNRNPDL, HNRNPF, HNRNPH2, HNRNPH3, HNRNPL, HNRNPLL, HNRNPM, HNRNPR, HNRNPU, HPCAL4, HPF1, HPGD, HPS5, HPSE, HRH4, HS2ST1, HS3ST3B1, HSBP1, HSD17B1, HSD17B4, HSF2, HSH2D, HSP90B1, HSPA13, HSPA14, HSPA4, HSPA5, HSPD1, HSPH1, HTATIP2, HYCC1, HYLS1, ICAM2, ICE2, ICMT, ID3, IDH1, IDS, IER2, IER5, IFI16, IFIH1, IFNAR1, IFNAR2, IFNGR1, IFT38, IKBIP, IKZF1, IKZF3, IKZF5, IL16, IL1R1, IL27RA, IL6R, IL6ST, IL7, IL7R, ILF3, ILRUN, ING1, ING3, ING4, INIP, INPP5A, INSIG2, INTS12, INTS13, INTS5, INTS6, INTS7, IPO11, IPO7, IQGAP1, IRAK2, IREB2, IRF1, IRF2, IRF2BP2, IRS2, ISCA1, ISOC1, ITCH, ITIH4, ITPKB, ITPR2, IVNS1ABP, JADE1, JARID2, JKAMP, JMJD1C, JMY, JOSD1, JPT1, JRKL, JUN, JUNB, JUND, KANSL1, KANSL2, KAT6B, KATNBL1, KBTBD2, KBTBD4, KBTBD6, KBTBD7, KBTBD8, KCMF1, KCNK12, KDELR2, KDM1A, KDM2A, KDM3A, KDM4A, KDM6A, KDM7A, KDSR, KEAP1, KHDC4, KIAA0040, KIAA0232, KIAA1143, KIAA2013, KIF11, KIF16B, KIF20B, KIF2A, KIFBP, KLF10, KLF11, KLF12, KLF3, KLF7, KLF9, KLHDC2, KLHL15, KLHL2, KLHL22, KLHL24, KLHL27, KLHL28, KLHL29, KLHL36, KLHL42, KLHL6, KLHL7, KLHL9, KMT2A, KMT5B, KNL1, KPNA1, KPNA5, KPNB1, KRABD4, KRAS, KRCC1, KRIT1, KRR1, KRT85, KRTAP4-7, KTI12, L3MBTL3, LACTB, LACTB2, LAIR1, LARP4, LARP7, LARS2, LASP1, LATS1, LBH, LBR, LCMT2, LCP2, LDAH, LDLRAP1, LENG8, LEO1, LEPROTL1, LFNG, LIG4, LIMA1, LIMK2, LIMS1, LIMS3, LIN37, LIN52, LIN7C, LIN9, LINS1, LMAN2L, LMBR1, LMNB1, LNPEP, LONP2, LPAR5, LPAR6, LPCAT1, LRIF1, LRIG2, LRR1, LRRC39, LRRC8B, LRRC8C, LRRFIP1, LRRN3, LSM10, LSM2, LTAP1, LUZP1, LXN, LY9, LYN, LYRM7, LYSET, LYZ, LZTFL1, M6PR, MAF, MAFF, MAFK, MALSU1, MAN1A2, MAN2A2, MANEA, MANF, MAP2K4, MAP3K7, MAP3K8, MAP4K3, MAP4K4, MAP4K5, MAPK1, MARCHF6, MARCHF7, MASTL, MAT2A, MAT2B, MAX, MBNL2, MCM3, MCM6, MCM8, MCPH1, MDH1, MDH2, MDM4, ME2, MEAK7, MED1, MED11, MED13L, MED17, MED18, MED20, MED21, MED23, MED28, MED31, MED6, MED7, MED8, MEF2D, MELK, MESD, METAP2, METTL13, METTL18, METTL4, METTL6, MEX3C, MFAP1, MGA, MGAT1, MGAT2, MGAT4A, MGME1, MIB1, MICAL2, MID1, MID1IP1, MIMS1, MINDY1, MINPP1, MIS18A, MITD1, MKKS, MKLN1, MKRN2, MLEC, MLIP, MLLT10, MLLT3, MLX, MLYCD, MMD, MMUT, MOAP1, MOB1A, MOB3A, MOCS2, MON2, MORC2, MORF4L2, MOSMO, MOSPD1, MPHOSPH6, MPHOSPH9, MPLKIP, MPZL3, MRE11, MRM2, MRM3, MRPL10, MRPL13, MRPL15, MRPL18, MRPL19, MRPL2, MRPL27, MRPL35, MRPL39, MRPL42, MRPL50, MRPL51, MRPL54, MRPL9, MRPS14, MRPS17, MRPS18B, MRPS18C, MRPS28, MRPS30, MRPS31, MRS2, MSANTD2, MSANTD4, MSH2, MSH6, MTCH2, MTERF3, MTFP1, MTFR1, MTHFD2L, MTIF3, MTMR10, MTMR12, MTMR2, MTMR9, MTNAP1, MTO1, MTRES1, MTREX, MTURN, MTX3, MYC, MYCBP, MYLIP, MYNN, N4BP2L1, NAA15, NAA25, NAA30, NAB1, NABP1, NAGK, NAMPT, NANS, NAP1L3, NAP1L4, NAP1L5, NAPEPLD, NARS2, NASP, NAT1, NBR1, NCAPG, NCBP1, NCK1, NCOA3, NCOA4, NCOR1, NDEL1, NDFIP2, NDUFA5, NDUFA8, NDUFAF1, NDUFAF5, NDUFB3, NDUFB5, NDUFB6, NDUFS1, NECAP1, NECAP2, NEFL, NEK3, NEK4, NEK7, NEMF, NETO2, NFE2L1, NFE2L3, NFIL3, NFKBIA, NFKBIZ, NFRKB, NFXL1, NFYB, NGDN, NGLY1, NHLRC2, NINJ1, NIPA2, NIPAL3, NIPBL, NIT1, NKAPD1, NKTR, NLK, NLRP1, NME6, NMT1, NOC3L, NOL4L, NOL7, NOP10, NOTCH2, NPAT, NPEPL1, NR2C1, NR3C1, NR4A2, NRAS, NRBP2, NSD1, NSD3, NSL1, NSMCE3, NUAK1, NUB1, NUDCD1, NUDCD3, NUDT21, NUDT5, NUP133, NUP153, NUP160, NUP37, NUP42, NUP43, NUP50, NUP54, NUP58, NUP62, NUSAP1, NXT1, OARD1, OAS1, OAS2, OBI1, ODC1, OGA, OGFOD1, OGFRL1, OMA1, OPA1, ORAI1, ORC2, ORC4, ORMDL2, OSBP, OSBPL11, OSER1, OSGEPL1, OSM, OSTM1, OTUD1, OXR1, OXSR1, P2RY10, P2RY8, PABIR1, PABIR2, PABPC1, PABPN1, PACC1, PACSIN2, PAG1, PAIP1, PAK2, PALS1, PANK2, PAPOLA, PAPOLG, PAQR8, PARG, PATJ, PBRM1, PBX2, PBX3, PCBP2, PCF11, PCGF5, PCGF6, PCID2, PCIF1, PCLAF, PCM1, PCMT1, PCMTD1, PCNA, PCNX4, PCSK5, PCTP, PCYOX1, PDCD10, PDCD11, PDCD2, PDCD4, PDCD6IP, PDE3B, PDE4B, PDE4D, PDE4DIP, PDHA1, PDHB, PDLIM5, PDSS2, PDXDC1, PDZD11, PELI1, PELI2, PER1, PER2, PER3, PERP, PEX11B, PEX3, PFKFB3, PGAP1, PGBD1, PGBD2, PGBD3, PGGHG, PGM2, PHC3, PHF11, PHF13, PHF14, PHF20L1, PHF21A, PHF23, PHF3, PHF6, PHOSPHO2, PHTF1, PI4K2B, PIAS2, PIAS4, PIGA, PIGF, PIGL, PIGM, PIGN, PIGV, PIK3C2A, PIK3CA, PIK3CG, PIK3IP1, PIK3R1, PIK3R4, PIM3, PIN4, PITPNB, PITPNC1, PJVK, PKNOX1, PLA2G12A, PLEKHA8, PLEKHB2, PLEKHF1, PLEKHF2, PLK2, PLPBP, PLPP6, PLRG1, PLS3, PLXDC1, PMAIP1, PMS1, PMVK, PNISR, PNO1, POGZ, POLD3, POLH, POLR1B, POLR1C, POLR1D, POLR1F, POLR1H, POLR3E, POLR3F, POLR3K, POMP, POP1, POT1, PPA2, PPARA, PPARD, PPHLN1, PPIA, PPID, PPIF, PPIL1, PPM1D, PPP1CB, PPP1R10, PPP1R16B, PPP1R18, PPP1R2, PPP1R21, PPP2CB, PPP2R2B, PPP2R3C, PPP2R5C, PPP3CA, PPP3CC, PPP4R2, PPP4R3B, PPP6C, PPTC7, PRDM2, PRDX3, PREB, PREPL, PRIM1, PRIM2, PRKAA1, PRKACB, PRKAG1, PRKAR1A, PRKCI, PRMT6, PRP4K, PRPF38A, PRPF4, PRPF40A, PRUNE1, PSAT1, PSEN1, PSIP1, PSMA5, PSMB1, PSMB2, PSMD11, PSMD6, PSMD7, PSME3, PSME4, PSMG1, PSPC1, PTBP1, PTBP2, PTCH1, PTEN, PTER, PTGDR, PTGER2, PTGR3, PTP4A1, PTPMT1, PTPN22, PTPN7, PTPRN2, PTPRO, PTS, PURB, PUS10, PUS3, PUS7, PUS7L, PVRIG, PWWP2A, PXK, PYCARD, PYCR2, PYM1, QKI, QNG1, QSER1, R3HCC1L, RAB10, RAB11A, RAB11FIP1, RAB11FIP2, RAB12, RAB18, RAB1B, RAB21, RAB22A, RAB29, RAB33A, RAB33B, RAB39B, RAB3GAP1, RAB3IP, RAB4A, RAB7A, RAB8A, RAB8B, RABGEF1, RABGGTB, RABIF, RAC2, RACGAP1, RAD1, RAD18, RAD23B, RAD50, RAD51, RAD51C, RAD54B, RALA, RALBP1, RALGAPA1, RALGAPA2, RALGAPB, RAMAC, RANBP2, RAP2A, RAP2B, RAPGEF2, RASGRP2, RASSF2, RBBP4, RBBP5, RBBP6, RBBP8, RBL1, RBM12, RBM12B, RBM14, RBM19, RBM25, RBM33, RBM38, RBM4, RBM4B, RBM6, RBM7, RBM8A, RC3H2, RCAN3, RCC1L, RCHY1, RCL1, RDH11, RDX, RECK, RECQL, RELB, REM2, RER1, RESF1, REV3L, REXO2, RFC5, RFESD, RFK, RGS1, RGS14, RGS19, RGS2, RHBDD1, RHBDD2, RHOB, RHOU, RIC8B, RIF1, RIGI, RIOK2, RIOK3, RIOX2, RIPK1, RIT1, RLIG1, RLIM, RLN1, RLN2, RMDN1, RMI1, RMI2, RMND5A, RNASEH1, RNASEH2A, RNASEH2B, RNASEL, RNF10, RNF103, RNF114, RNF115, RNF126, RNF138, RNF139, RNF14, RNF145, RNF149, RNF170, RNF2, RNF20, RNF214, RNF34, RNF38, RNF5, RNF8, RNGTT, RNMT, RNPC3, RORA, RORC, RP9, RPA2, RPA3, RPAIN, RPAP2, RPAP3, RPE, RPF1, RPGRIP1L, RPL10, RPL23, RPL37A, RPP25L, RPP30, RPP40, RPRD1A, RPS15A, RPS6KA3, RPUSD2, RRAGA, RRM1, RRM2, RRP1B, RRP36, RSBN1, RSBN1L, RSF1, RSPRY1, RSRC1, RSRC2, RTCA, RTKN2, RTN4, RTP4, RUFY2, RUNDC1, RUNX3, RUVBL1, S100A11, S1PR4, SAC3D1, SACK1D, SACM1L, SACS, SAMD3, SAMD9, SAMD9L, SAMSN1, SAR1A, SAR1B, SART3, SASH3, SC5D, SCAF11, SCAF4, SCAND1, SCLT1, SCML4, SCOC, SCYL2, SCYL3, SDCCAG8, SDE2, SDF2, SDHAF3, SEC14L1, SEC22B, SEC23B, SEC23IP, SEC24A, SEC61B, SEC62, SEH1L, SEL1L, SELENOI, SELPLG, SENP3, SENP6, SEPTIN6, SERBP1, SERINC3, SERPINB9, SERPINI1, SESN2, SESTD1, SETDB2, SETX, SF1, SF3A1, SF3B3, SFMBT2, SFPQ, SFR1, SFT2D1, SFXN3, SFXN4, SGK1, SGK3, SGO2, SGTB, SH2D1A, SH2D3C, SHQ1, SIAH1, SIRAL1, SIT1, SIVA1, SKA2, SKI, SKIC8, SKP1, SKP2, SLAIN2, SLAMF1, SLAMF6, SLC11A2, SLC12A2, SLC16A1, SLC16A6, SLC20A1, SLC25A12, SLC25A17, SLC25A20, SLC25A24, SLC25A28, SLC25A30, SLC25A36, SLC25A40, SLC25A43, SLC26A2, SLC26A6, SLC27A2, SLC2A3, SLC30A5, SLC33A1, SLC35A1, SLC35A5, SLC35B3, SLC35C1, SLC35F5, SLC39A14, SLC39A8, SLC43A3, SLC44A2, SLC5A3, SLC71A2, SLC7A5, SLC7A6OS, SLC9A8, SLCO3A1, SLFN5, SMAD3, SMAD4, SMARCA5, SMARCAD1, SMARCC2, SMC1A, SMC2, SMC3, SMCO4, SMG1, SMIM3, SMIM7, SMURF2, SNAI3, SNAP23, SNAPC3, SNAPC5, SNAPIN, SNIP1, SNRK, SNRNP200, SNRNP40, SNRNP48, SNRPA1, SNRPB2, SNRPD1, SNRPN, SNTB2, SNX1, SNX16, SNX27, SNX5, SOAT1, SOCS2, SOCS3, SOD2, SON, SOS1, SOS2, SOX6, SP1, SP100, SP3, SP4, SPART, SPAST, SPDL1, SPG7, SPIDR, SPIN4, SPN, SPOP, SPTAN1, SPTBN1, SPTBN5, SPTLC2, SPTSSA, SREK1, SREK1IP1, SRGAP2, SRGAP2C, SRGN, SRP54, SRPK2, SRPRB, SRRM2, SRSF1, SRSF11, SRSF3, SRSF4, SRSF5, SRSF6, SS18, SSBP1, SSR1, SSR3, SSU72, ST6GAL1, ST8SIA1, ST8SIA4, STAM, STAM2, STAMBP, STAMBPL1, STAU2, STIP1, STK17A, STK17B, STK38, STK38L, STK4, STK40, STMN1, STOM, STRAP, STT3A, STX12, STX6, STX7, STXBP3, STXBP4, STXBP5, SUB1, SUCLA2, SUGP2, SUGT1, SUPV3L1, SURF4, SVBP, SWAP70, SYF2, SYNCRIP, SYNRG, SYT11, SYTL3, TACC1, TAF11, TAF12, TAF1A, TAF5, TAF5L, TAF8, TAF9, TAPT1, TARDBP, TARS1, TASOR2, TAX1BP1, TBC1D1, TBC1D23, TBC1D24, TBK1, TBL1XR1, TBL2, TCAF1, TCAF2, TCAIM, TCEA1, TCEAL8, TCF12, TCF7L2, TCP11L1, TCP11L2, TDP1, TDRD3, TECR, TEFM, TENT2, TENT5A, TENT5C, TERF1, TERF2, TEX10, TEX2, TEX30, TFCP2, TFEB, TFRC, TGDS, TGFBR1, TGIF1, THADA, THAP1, THAP2, THAP3, THAP5, THNSL1, THOC2, THUMPD2, THUMPD3, THYN1, TIA1, TIGD1, TIGD2, TIGD7, TIGIT, TIMMDC1, TINF2, TIPARP, TIPE2, TIPRL, TIRAP, TLE2, TLNRD1, TM2D1, TM2D3, TM9SF1, TMBIM1, TMBIM6, TMCC1, TMCC3, TMCO1, TMED4, TMED5, TMED6, TMEM106B, TMEM107, TMEM126B, TMEM127, TMEM131L, TMEM140, TMEM156, TMEM165, TMEM184C, TMEM187, TMEM200A, TMEM204, TMEM250, TMEM254, TMEM259, TMEM260, TMEM263, TMEM273, TMEM33, TMEM41B, TMEM50B, TMEM59, TMEM60, TMEM63A, TMEM64, TMEM65, TMEM68, TMEM69, TMEM70, TMEM87A, TMEM9B, TMF1, TMOD3, TMPO, TMTC3, TMX1, TMX2, TMX3, TNFAIP1, TNFAIP3, TNFRSF1A, TNFSF10, TNFSF13, TNFSF14, TNIK, TNPO1, TNRC6A, TOB2, TOE1, TOMM20, TOMM70, TOP1, TOP2A, TOR1A, TOR1B, TOR2A, TOX4, TP53BP1, TP53RK, TPD52, TPH1, TPM1, TPM2, TPM3, TPM4, TPP2, TPST2, TRA, TRA2A, TRA2B, TRAF3IP3, TRAK1, TRAPPC4, TRAPPC6B, TRAT1, TRIM13, TRIM14, TRIM2, TRIM26, TRIM27, TRIM32, TRIM35, TRIM38, TRIM4, TRIM47, TRIM5, TRIM68, TRIM69, TRIP11, TRIP12, TRMT10A, TRMT13, TRMT1L, TRMT6, TRNT1, TSC22D1, TSC22D3, TSEN15, TSEN34, TSFM, TSLIG3A, TSLIG3B, TSN, TSPAN5, TSPYL4, TTC32, TTC33, TTC39C, TTC9, TTC9C, TTI1, TTI2, TUBB, TUBB2A, TUBD1, TUBGCP3, TUBGCP5, TUT7, TWF1, TWF2, TWSG1, TXLNA, TXNDC15, TXNDC17, TXNDC9, TXNL1, TXNRD1, TYMS, TYW5, U2AF1, U2SURP, UBA6, UBALD2, UBAP2L, UBASH3A, UBASH3B, UBE2A, UBE2B, UBE2D1, UBE2D3, UBE2G1, UBE2I, UBE2J1, UBE2K, UBE2L3, UBE2T, UBE2W, UBE2Z, UBE3B, UBFD1, UBQLN1, UBR2, UBR5, UBTD2, UBXN1, UBXN8, UFM1, UFSP2, UGDH, UGP2, UHRF1, UMPS, UNC119, UNG, UNK, UROD, USO1, USP15, USP19, USP24, USP3, USP30, USP32, USP34, USP37, USP38, USP44, USP46, USP47, USP53, USP7, USP9X, USPL1, UTP11, UTP14C, UTP25, UTP6, UVRAG, VAMP4, VAPA, VBP1, VCP, VCPIP1, VCPKMT, VEZF1, VEZT, VIRMA, VKORC1, VKORC1L1, VPS13C, VPS35, VPS37A, VPS37B, VPS41, VPS4B, VPS50, VPS72, VPS8, VPS9D1, VSIG1, VTA1, VTI1A, VTI1B, WAC, WAPL, WARS2, WBP4, WDCP, WDHD1, WDR1, WDR12, WDR20, WDR26, WDR33, WDR36, WDR37, WDR4, WDR5B, WDR91, WHAMM, WIPF1, WRNIP1, WSB1, XIAP, XRCC5, XRCC6, YARS1, YBX3, YEATS2, YIPF4, YIPF5, YIPF6, YLPM1, YME1L1, YOD1, YPEL2, YPEL3, YPEL5, YRDC, YTHDC1, YTHDC2, YWHAE, YWHAG, YWHAH, YY1AP1, ZBED8L, ZBP1, ZBTB1, ZBTB10, ZBTB11, ZBTB20, ZBTB21, ZBTB24, ZBTB25, ZBTB3, ZBTB34, ZBTB35, ZBTB38, ZBTB43, ZBTB44, ZC3H12A, ZC3H13, ZC3H14, ZC3H6, ZC3HAV1L, ZCCHC10, ZCCHC2, ZDHHC13, ZDHHC16, ZDHHC21, ZEB1, ZFAND2A, ZFAND4, ZFAND5, ZFAND6, ZFC3H1, ZFP3, ZFP36, ZFP36L2, ZFP37, ZFP64, ZFP82, ZFYVE21, ZFYVE26, ZKSCAN1, ZKSCAN4, ZKSCAN7, ZMPSTE24, ZMYM2, ZMYM5, ZMYM6, ZMYND11, ZNF101, ZNF107, ZNF12, ZNF14, ZNF140, ZNF146, ZNF148, ZNF169, ZNF175, ZNF18, ZNF184, ZNF189, ZNF2, ZNF20, ZNF200, ZNF217, ZNF222, ZNF225, ZNF226, ZNF227, ZNF230, ZNF232, ZNF235, ZNF248, ZNF253, ZNF256, ZNF257, ZNF26, ZNF260, ZNF264, ZNF274, ZNF276, ZNF283, ZNF30, ZNF302, ZNF304, ZNF319, ZNF320, ZNF322, ZNF326, ZNF331, ZNF33B, ZNF345, ZNF350, ZNF354A, ZNF367, ZNF382, ZNF394, ZNF395, ZNF397, ZNF404, ZNF410, ZNF419, ZNF420, ZNF44, ZNF443, ZNF445, ZNF449, ZNF468, ZNF473, ZNF483, ZNF485, ZNF507, ZNF512B, ZNF540, ZNF547, ZNF548, ZNF550, ZNF551, ZNF555, ZNF559, ZNF566, ZNF567, ZNF57, ZNF573, ZNF578, ZNF585A, ZNF594, ZNF615, ZNF616, ZNF623, ZNF638, ZNF639, ZNF641, ZNF654, ZNF658, ZNF672, ZNF680, ZNF684, ZNF71, ZNF718, ZNF721, ZNF738, ZNF74, ZNF75D, ZNF764, ZNF765, ZNF780A, ZNF782, ZNF785, ZNF786, ZNF792, ZNF805, ZNF830, ZNF836, ZNF84, ZNF91, ZNRD2, ZNRF2, ZPR1, ZRANB1, ZSCAN21, ZSCAN22, ZSCAN26, ZSCAN32, ZW10, ZXDB, ZXDC, ZZEF1

Column: eji0044-1866-SD2.xlsx-vs_FICOLL_a-Gene_Symbol
Caption: Supplementary
Genes (121): ANKRD13A, ARMC8, ARSB, ATP5F1C, BCL10, BCOR, BRWD1, BTG1, C6orf62, CAVIN2, CBLL1, CCNL2, CCT2, CD69, CEACAM21, CHD2, CIRBP, CITED2, CRIM1, CUL2, CX3CR1, DCAF1, DUSP1, DYNLT2, EHD1, EIF1, EPC1, ETNK1, FGFR1OP2, FOS, FYB1, GADD45B, GART, GNG11, GNLY, GPR18, H3-3B, HBA2, HBB, HERPUD2, HIVEP2, IFI30, ITPKB, JAK1, JUN, KHDRBS1, KLF2, KLHL6, KRAS, LACTB2, LARP7, LIMS3, LTAP1, LYZ, MAF, MAP3K7CL, MED21, MGAT4A, MYLIP, NBR1, NDUFB8, NOL12, NSUN6, NUB1, NUP98, PCBP2, PCIF1, PCMTD1, PGS1, PMM2, PPBP, PPP4R3B, PRKAR1A, PRKAR2B, PSMD10, PTP4A1, PURB, RAD23B, RAPGEF2, RASSF5, RBBP6, RBM33, RBM7, RC3H2, RGCC, RGS18, RNF10, RNF103, RPL10, RPL23, RPS24, SKP2, SLC35B3, SMAD4, SRGN, STAT1, STK38, TAF1D, TAGAP, THRAP3, TM2D3, TMED2, TNF, TNFSF8, TRIB1, TRIM13, TUBB1, UBE2Z, UQCC1, USP36, VMA12, WDR20, WIPF1, ZBED8L, ZBTB1, ZBTB24, ZEB1, ZNF451, ZNF540, ZNF557, ZNF614

Column: eji0044-1866-SD2.xlsx-vs_FICOLL_b-Gene_Symbol
Caption: Supplementary
Genes (126): ABCD3, APPBP2, ARAP2, ARSB, ATF7IP, ATP5IF1, BCL10, BRWD1, BTG1, C6orf120, C6orf62, CAB39, CBLL1, CCNB2, CCND2, CD47, CDC5L, CHD2, CIRBP, CITED2, CLC, CLK4, CNNM2, COX17, CPNE3, CRTC3, CUL2, CYP2R1, DCAF1, DTL, DYM, DYNLT2, EIF1, EIF4A2, EPC1, FGFR1OP2, FRYL, FUS, FXR1, GLS, GNLY, GPATCH2, GPR18, GZMB, H3-3B, HAPSTR1, HBA2, HBB, HNRNPH2, HNRNPM, HSP90AA1, HSPD1, KLF12, KLHL6, LACTB2, LARP7, LEF1, LIMS3, LIN7C, LYZ, MANEA, MATR3, MED21, MED23, MGAT4A, MYLIP, NAB1, NAPEPLD, NBR1, NKG7, OSBP, PAPOLA, PARG, PCBP2, PCIF1, PCLAF, PDE7A, PELI1, PF4, PGAP1, PMM2, PPBP, PPP4R3B, PTAR1, RAD23B, RAPGEF2, RBM33, RBM7, RC3H2, RESF1, RNF103, RPL23, RPS24, RRM2, RTN4, SENP7, SKP2, SREK1, SRSF1, SRSF7, SSBP1, STAT1, TAF1D, TAGAP, TM2D3, TMEM39A, TNF, TRIB1, TRIM13, TSLIG3A, TUBB1, UBXN4, UFM1, UHMK1, UHRF1, UQCC1, UQCRC2, USP47, WIPF1, ZBTB24, ZNF24, ZNF267, ZNF397, ZNF540, ZNF614, ZNF644
